Paper: PMC9106586
Gene lists read by software from the paper's tables and supplementary files (Rummagene). Names were converted to human gene symbols, whatever the organism studied; row order is not kept.

Column: 41556_2022_899_MOESM10_ESM.xlsx-FIG_4B-Input_Data_Figure_4b
Genes (490): A2M ACE ADAM10 ADAM12 ADAM15 ADAM17 ADAM23 ADAM28 ADAM9 ADIPOQ ADM ADM2 AFDN AGRN AGT AHSG ALB AMH ANGPT1 ANGPT2 ANGPT4 ANGPTL1 ANGPTL2 ANGPTL3 ANGPTL4 ANOS1 ANXA1 APLN APOB APOD APOE APP ARF1 ASIP B2M BCAN BDNF BGN BMP10 BMP2 BMP3 BMP4 BMP5 BMP6 BMP7 BMP8B BST1 C3 C4A C4B C4BPA C5 CALCB CALM1 CALM2 CALM3 CALR CAMP CCL16 CCL19 CCL2 CCL21 CCL22 CCL25 CCL27 CCL28 CCL3 CCL5 CCL7 CCN1 CCN2 CD14 CD24 CD34 CD40LG CD55 CD70 CDH1 CEL CELA3B CFH CGB8 CGN CLCF1 CLEC11A CLEC3A CNTF CNTN2 CNTN4 COL11A1 COL14A1 COL18A1 COL1A1 COL1A2 COL2A1 COL3A1 COL4A1 COL4A2 COL4A3 COL4A5 COL4A6 COL5A1 COL5A2 COL5A3 COL6A1 COL6A2 COL6A3 COL7A1 COL8A1 COL9A1 COL9A2 COL9A3 CORT CP CRH CRIPTO CSF1 CSF2 CSF3 CTF1 CTHRC1 CUBN CXCL1 CXCL10 CXCL12 CXCL2 CXCL3 CXCL6 CXCL8 DCN DHH DKK1 DLK1 DLK2 DLL1 DLL3 DLL4 DUSP18 EBI3 ECM1 EDA EDIL3 EDN1 EFEMP1 EFEMP2 EFNA1 EFNA2 EFNA3 EFNA4 EFNA5 EFNB1 EFNB2 EFNB3 EGF EREG F10 F11 F12 F13A1 F2 F7 F8 FARP2 FASLG FAT4 FBLN1 FBLN2 FBN1 FGF1 FGF10 FGF11 FGF12 FGF13 FGF14 FGF16 FGF18 FGF19 FGF2 FGF22 FGF23 FGF5 FGF7 FGF8 FGF9 FGL1 FIRRM FN1 FST GAD1 GAS6 GDF10 GDF11 GDF5 GDF6 GDF7 GDF9 GDNF GIP GNAI2 GNAS GNB3 GNRH1 GPC3 GPHA2 GPI GREM1 GSTP1 HAS2 HBEGF HCRT HGF HLA-A HLA-B HLA-C HLA-DRB1 HLA-E HLA-G HMGB1 HP HRAS HSP90AA1 HSP90B1 HSPA1A HSPG2 IAPP ICAM1 ICAM2 ICAM3 ICAM4 IGF1 IGF2 IGFBP4 IGFL2 IHH IL10 IL11 IL15 IL16 IL17B IL18 IL1A IL1B IL23A IL24 IL3 IL34 IL5 IL6 IL7 INHA INHBA INHBB INHBE ITGB3BP JAG1 JAG2 KITLG KNG1 L1CAM LAMA1 LAMA2 LAMA3 LAMA4 LAMA5 LAMB1 LAMB2 LAMC1 LAMC2 LAMC3 LCN1 LCN2 LEFTY2 LEP LGALS3BP LGALS9 LHB LIF LIN7C LIPC LIPH LPA LPL LRP1B LRPAP1 LTA LTB LTBP1 LTBP3 LY6G5C LYZ MADCAM1 MDK MELTF MFAP2 MFAP5 MFGE8 MFNG MMP1 MMP13 MMP2 MMP7 MMP9 MST1 NAMPT NCAM1 NCAN NCR3LG1 NDP NGF NID1 NID2 NLGN1 NLGN2 NLGN3 NMB NMU NODAL NPNT NPPA NPPB NPPC NPW NPY NRG1 NRG2 NRG3 NRG4 NRTN NTF3 NTF4 NTN1 NTN4 NTNG1 NTNG2 NTS NUCB2 NXPH1 NXPH2 NXPH3 OLAH OLFM2 OMG OXT P4HB PAPLN PCSK9 PDAP1 PDGFA PDGFB PDGFC PDGFD PDYN PENK PF4 PGF PI3 PIGF PKM PLA2G10 PLAT PLAU PLG PLTP PNOC PODXL PODXL2 POMC PON2 PRND PROC PROK1 PROK2 PROS1 PRSS23 PSAP PSEN1 PSPN PTDSS1 PTGS2 PTHLH PTMA PTN PYY QDPR RAET1E RARRES2 RBP4 RELN REN RGMA RGMB RIMS1 RIMS2 RPH3A RPS19 RSPO1 RSPO2 RSPO3 RSPO4 RTN4 SELPLG SEMA3A SEMA3B SEMA3C SEMA3D SEMA3E SEMA3F SEMA3G SEMA4A SEMA4B SEMA4C SEMA4D SEMA4F SEMA4G SEMA5A SEMA6A SEMA6D SEMA7A SERPINC1 SERPINE1 SERPINE2 SERPING1 SFRP1 SFTPD SHANK1 SHBG SLIT1 SLIT2 SLIT3 SLPI SORBS1 SOST SPINK1 SPINT1 SPON2 SPP1 SYTL3 TAC3 TCN2 TCTN1 TF TFPI TG TGFB1 TGFB2 TGFB3 TGM2 THBS1 THBS2 THPO TIMP1 TIMP2 TIMP3 TNC TNFSF10 TNFSF12 TNFSF13 TNFSF13B TNFSF14 TNFSF15 TNFSF18 TNFSF4 TNFSF9 TPH1 TSLP UBA52 UCN UCN2 ULBP2 UTS2 UTS2B VASP VCAM1 VCAN VEGFA VEGFB VEGFC VEGFD VIM VTN VWF WNT11 WNT16 WNT2 WNT3 WNT4 WNT5A WNT7A WNT7B ZP3

Column: 41556_2022_899_MOESM10_ESM.xlsx-FIG_4B-Unnamed_1
Genes (503): ABCA1 ACKR1 ACKR2 ACKR3 ACKR4 ACVR1 ACVR1B ACVR1C ACVR2A ACVR2B ACVRL1 ADCY1 ADCY7 ADCY9 ADCYAP1R1 ADGRB2 ADGRE2 ADGRG1 ADGRL1 ADGRL2 ADGRL4 ADIPOR1 ADIPOR2 ADORA1 ADORA2B ADRA2B ADRB2 ADRB3 AGTR1 ALK AMFR AMHR2 APLNR APLP2 AQP1 AQP6 ASGR1 ASGR2 ASIC3 ATP1A3 ATP6AP2 ATRN AVPR1A AXL BAMBI BCAM BDKRB1 BDKRB2 BEX3 BMPR1A BMPR1B BMPR2 BOC C3AR1 C5AR1 C5AR2 CACHD1 CACNA1C CALCRL CANX CAV1 CCR10 CCR2 CCR4 CCR7 CD109 CD151 CD1A CD27 CD36 CD3G CD4 CD40 CD44 CD46 CD47 CD63 CD72 CD74 CD79A CD81 CD82 CD9 CD93 CDH10 CDH2 CDH6 CDON CELSR1 CFTR CHRM1 CHRM3 CLDN4 CLEC2B CLEC4M CMKLR1 CMKLR2 CNTFR CNTN1 CNTNAP1 CNTNAP2 COL13A1 COL17A1 CR1 CRHR2 CRLF1 CSF1R CSF2RA CSF2RB CSF3R CXCR2 CXCR4 DCBLD2 DCC DCHS1 DDR1 DDR2 DPP4 DRD2 DYSF EDA2R EDNRA EDNRB EGFR ENG EPHA1 EPHA2 EPHA3 EPHA4 EPHA5 EPHA6 EPHA7 EPHB1 EPHB2 EPHB3 EPHB4 EPHB6 EPOR ERAP1 ERBB2 ERBB3 ERBB4 ESAM F11R F2R F2RL1 F2RL2 F2RL3 F3 FAP FAS FGFR1 FGFR2 FGFR3 FGFR4 FGFRL1 FLT1 FLT4 FPR1 FPR2 FSHR FXYD6 FZD1 FZD2 FZD3 FZD4 FZD5 FZD6 FZD7 FZD8 FZD9 GABBR2 GFRA1 GFRA2 GIPR GJB2 GLP1R GNRHR GP1BA GP6 GPC1 GPC2 GPC4 GPIHBP1 GPR135 GPR162 GPR37 GPR37L1 GPR75 GRIN2D GRM1 GRM3 GRM4 GRM7 GRPR HAVCR2 HCRTR2 HFE HHIP HLA-F HMMR HRH4 HTR1B HTR1D HTR1E HTR2A HTR2B HTR2C HTR4 HTR7 IFITM1 IGF1R IGF2R IGFLR1 IL10RB IL11RA IL12RB1 IL15RA IL17RB IL17RC IL18R1 IL1R1 IL1R2 IL1RAP IL1RAPL1 IL20RA IL20RB IL23R IL27RA IL2RA IL2RG IL3RA IL6R IL6ST IL7R INSR ITGA1 ITGA10 ITGA11 ITGA2 ITGA2B ITGA3 ITGA4 ITGA5 ITGA6 ITGA7 ITGA8 ITGA9 ITGAD ITGAE ITGAL ITGAV ITGAX ITGB1 ITGB2 ITGB3 ITGB4 ITGB5 ITGB7 ITGB8 JMJD6 KCND1 KCND2 KCNJ10 KCNJ15 KCNJ4 KCNQ1 KCNQ5 KDR KEL KIDINS220 KIT KLB KLRD1 KLRG1 KLRK1 KREMEN1 LDLR LEPR LGR4 LGR5 LGR6 LHCGR LIFR LILRB1 LINGO1 LMBR1L LPAR1 LPAR2 LPAR3 LPAR4 LRP1 LRP2 LRP4 LRP5 LRP6 LRP8 LRRC4 LRRC4C LSR LTBR LY96 LYVE1 MAG MAGED1 MC1R MC2R MC4R MCAM MERTK MET MGRN1 MOG MPL MRC2 MST1R MYLK MYLK2 NCSTN NECTIN1 NECTIN2 NECTIN3 NECTIN4 NEO1 NGFR NMUR1 NMUR2 NOTCH1 NOTCH2 NOTCH3 NOTCH4 NPBWR2 NPFFR2 NPR1 NPR2 NPR3 NPY1R NPY5R NRCAM NRP1 NRP2 NRSN1 NRXN1 NRXN2 NRXN3 NT5E NTRK1 NTRK2 NTRK3 NTSR2 OCLN OGFR OLR1 OPRK1 OPRL1 OPRM1 ORAI2 OXTR P2RX7 P2RY12 PDE1A PDE1B PDE1C PDGFRA PDGFRB PECAM1 PGAP6 PHEX PLA2R1 PLAUR PLD2 PLGRKT PLPP6 PLSCR4 PLXNA1 PLXNA2 PLXNA3 PLXNA4 PLXNB1 PLXNB2 PLXNC1 PLXND1 PRLHR PRLR PROCR PROKR1 PTCH1 PTCH2 PTGDR PTGIR PTH1R PTH2R PTPRA PTPRB PTPRF PTPRG PTPRM PTPRS PTPRU PTPRZ1 PVR RAMP1 RAMP2 RAMP3 RET RHAG RHBDL2 ROBO1 ROBO2 ROBO3 ROBO4 ROR1 ROR2 RPSA RTN4R RTN4RL1 RYK S1PR1 S1PR3 S1PR5 SCARB1 SCARF1 SCN10A SCN4A SCN5A SCN8A SDC1 SDC2 SDC3 SDC4 SELE SELL SELP SIGLEC10 SIRPA SIRPB1 SIRPG SLC16A4 SLC17A7 SLC18A2 SLC18A3 SLC37A1 SLC40A1 SLC44A5 SLC45A3 SLC9C2 SORCS3 SORL1 SORT1 SSTR2 ST14 STRA6 TACR1 TACR3 TBXA2R TEK TFR2 TFRC TGFBR1 TGFBR2 TGFBR3 THBD TIE1 TLR2 TLR4 TLR7 TLR9 TMEM222 TMEM67 TMIGD2 TNFRSF10A TNFRSF10B TNFRSF10C TNFRSF10D TNFRSF11B TNFRSF12A TNFRSF13B TNFRSF14 TNFRSF17 TNFRSF18 TNFRSF19 TNFRSF1A TNFRSF1B TNFRSF21 TNFRSF25 TNFRSF9 TRAF2 TRAF3 TREM2 TRPC3 TRPC5 TSHR TYRO3 TYROBP UNC5B UNC5C UNC5D UTS2R VANGL1 VIPR1 VIPR2 VLDLR ZNRF3

Column: 41556_2022_899_MOESM10_ESM.xlsx-FIG_4D_E-Input_Data_Figure_4d
Genes (2356): A2M AAAS AAMP AARS1 ABHD4 ABLIM1 ABRACL ACAA1 ACADVL ACAT1 ACAT2 ACLY ACO2 ACOT13 ACOT7 ACP1 ACSL3 ACTA1 ACTB ACTC1 ACTG1 ACTN1 ACTN2 ACTR1A ACTR1B ACTR3 ADA ADAM10 ADAMTS1 ADAMTS6 ADAMTS9 ADD1 ADD3 ADH5 ADI1 ADIPOR1 ADISSP ADM ADPRHL1 ADSL AEBP1 AFF4 AFG3L2 AGBL5 AGL AGT AHCY AHNAK AHSA1 AIF1L AIFM1 AIP AK2 AK3 AK4 AKAP12 AKAP13 AKR1A1 AKR1B1 AKR1B10 AKR1B15 AKR1C1 AKR1C2 AKR7A2 ALDH7A1 ALDH9A1 ALDOA ALDOC ALKBH3 ALKBH5 ALKBH7 ALPK2 AMD1 AMFR ANAPC11 ANAPC16 ANGPT2 ANKRD10 ANKRD17 ANP32A ANP32B ANP32E ANTXR1 ANXA1 ANXA2 ANXA5 ANXA6 AOPEP AP2M1 AP2S1 APEX1 APLNR APLP2 APMAP APOBEC2 APOC1 APOE APP APRT AQP1 ARCN1 ARF1 ARF4 ARF5 ARFIP2 ARGLU1 ARHGAP5 ARID4B ARID5B ARL2 ARL2BP ARL3 ARL4D ARL6IP1 ARL6IP5 ARLN ARMCX3 ARPC1A ARPC1B ARPC2 ARPC3 ARPC5 ARPP19 ARRDC3 ASAH1 ASB13 ASB2 ASF1B ASH2L ASPH ASPM ASS1 ATAD1 ATF3 ATF4 ATF7IP2 ATG13 ATG4B ATN1 ATOX1 ATP10D ATP13A3 ATP1A1 ATP1B1 ATP1B3 ATP2A2 ATP2B1 ATP2B4 ATP5F1A ATP5F1B ATP5F1C ATP5F1D ATP5F1E ATP5IF1 ATP5MC1 ATP5MC2 ATP5MC3 ATP5ME ATP5MF ATP5MG ATP5MJ ATP5PB ATP5PD ATP5PF ATP5PO ATP6AP1 ATP6AP2 ATP6V0B ATP6V0D1 ATP6V0E1 ATP6V0E2 ATP6V1D ATP6V1E1 ATP6V1F ATP6V1G1 ATP6V1H ATXN10 ATXN2L ATXN7L3B AUP1 AURKA AURKAIP1 AURKB AUTS2 AVL9 AXL AZIN1 B2M B4GALT1 B4GALT3 B9D1 BAG5 BAMBI BANF1 BBLN BBX BCAM BCAT1 BCCIP BCL11A BCL2L12 BCLAF1 BEX1 BEX3 BEX4 BGN BHLHE40 BICD2 BLCAP BLTP1 BLVRB BMP4 BMP5 BMP7 BMPER BMPR2 BNIP3 BNIP3L BOLA3 BRD2 BRD8 BRINP1 BRK1 BSDC1 BSG BST2 BTF3 BTF3L4 BTG1 BTG2 BTN3A2 BUB1 BUB3 BUD23 BZW1 BZW2 C11orf58 C12orf75 C14orf132 C1QBP C1R C1S C1orf105 C1orf21 C1orf50 C5orf15 C6orf62 C6orf89 C7 C8orf33 CAB39L CACFD1 CACNB2 CACYBP CADM1 CALCOCO1 CALD1 CALM1 CALM2 CALM3 CALR CALU CAMK2D CANX CAP1 CAP2 CAPN2 CAPN5 CAPRIN1 CAPZA1 CAPZA2 CAPZB CARHSP1 CASP6 CASP8AP2 CASQ1 CAV1 CAV2 CBS CBX3 CBX5 CCDC141 CCDC3 CCDC34 CCDC57 CCDC69 CCDC80 CCDC92 CCKBR CCL19 CCL2 CCL21 CCN1 CCN2 CCNA2 CCNB1 CCNB1IP1 CCNB2 CCND2 CCND3 CCNDBP1 CCNF CCNG1 CCNI CCNL1 CCNL2 CCT2 CCT3 CCT4 CCT5 CCT6A CCT7 CCT8 CD164 CD276 CD44 CD46 CD47 CD59 CD63 CD74 CD81 CD99 CDC123 CDC20 CDC37 CDC42EP3 CDC50A CDCA3 CDCA4 CDCA5 CDCA7 CDCA8 CDH11 CDH13 CDH2 CDH3 CDIN1 CDK1 CDK16 CDK2AP2 CDK4 CDK5RAP3 CDK6 CDKN1A CDKN3 CDS2 CEBPD CENPF CENPH CENPU CENPV CENPW CEP41 CETN3 CFAP20 CFB CFL1 CFL2 CHCHD1 CHCHD10 CHCHD2 CHCHD5 CHD1L CHD4 CHI3L1 CHIC2 CHLSN CHMP1B CHMP5 CHP1 CHPF CHRM2 CHSY1 CIAO1 CIAO2B CIB1 CIRBP CISD1 CISH CITED4 CIZ1 CKAP2 CKAP4 CKAP5 CKB CKM CKMT2 CKS1B CKS2 CLDN11 CLIC1 CLIC4 CLNS1A CLPTM1 CLSTN2 CLTA CLTB CLU CMSS1 CMTM3 CMYA5 CNBP CNIH4 CNN1 CNN2 CNN3 CNOT6L CNOT9 CNP CNRIP1 CNTNAP2 COA1 COA3 COA4 COL12A1 COL14A1 COL15A1 COL1A1 COL1A2 COL2A1 COL3A1 COL4A1 COL4A2 COL4A5 COL4A6 COL5A1 COL5A2 COL6A1 COL6A2 COL6A3 COLEC11 COMMD4 COMMD6 COPA COPB2 COPE COPG1 COPS6 COPS8 COPS9 COPZ1 COQ10A COQ8A CORIN CORO1B CORO1C CORO6 COTL1 COX14 COX17 COX4I1 COX5A COX5B COX6A2 COX6B1 COX6C COX7A1 COX7A2 COX7A2L COX7B COX7C COX8A COXFA4 COXFA4L2 CPEB4 CPNE3 CPT1C CPVL CPXM1 CRABP1 CRABP2 CREB3 CREG1 CREM CRHBP CRIP1 CRIP2 CRISPLD2 CRK CRMP1 CRTAP CRYAB CSDE1 CSE1L CSNK1A1 CSNK1G3 CSRP1 CSRP2 CSRP3 CST3 CSTB CTBP2 CTDSP1 CTDSP2 CTDSPL CTNNA3 CTNNAL1 CTNNB1 CTNND1 CTPS1 CTSA CTSB CTSC CTSD CTSH CTSL CTSV CTTN CUEDC2 CUTA CWC15 CXADR CXCL12 CXCL14 CXCL2 CXCL6 CXCL8 CXXC1 CYB5A CYB5B CYB5R3 CYC1 CYCS CYFIP1 CYFIP2 CYRIB DAD1 DALRD3 DAP DARS1 DAZAP2 DBI DBN1 DCAF7 DCAF8 DCN DCTN2 DCTN3 DCTPP1 DCXR DDAH2 DDB1 DDIT4 DDOST DDX17 DDX39A DDX3X DDX46 DDX5 DDX6 DEGS1 DEK DENND1A DENND2C DENND5B DEPP1 DERL2 DGCR2 DGKI DGUOK DHCR24 DHCR7 DHRS7 DHX15 DHX9 DIPK2A DKK3 DLGAP5 DLK1 DMAC1 DMD DMKN DNAJA1 DNAJB1 DNAJB11 DNAJB6 DNAJB9 DNAJC21 DNAJC8 DNMT1 DNMT3A DNTTIP2 DOK4 DOLPP1 DPM2 DPM3 DPP7 DPY30 DPYSL2 DPYSL3 DRAM1 DRAP1 DSC2 DSC3 DSG2 DSP DST DSTN DTD1 DTL DTNA DTYMK DUSP1 DUSP26 DUSP6 DUT DYM DYNC1H1 DYNC2I2 DYNLL1 DYNLRB1 DYNLT1 EBNA1BP2 EBP ECE1 ECH1 ECHDC1 ECHDC2 ECHS1 ECI1 ECM1 ECT2 EDF1 EDIL3 EDNRA EEA1 EEF1A1 EEF1B2 EEF1D EEF2 EFCAB14 EFEMP2 EFNA1 EFNB1 EGFLAM EGR1 EGR2 EHD2 EHMT2 EI24 EIF1 EIF1B EIF2S3 EIF3D EIF3E EIF3F EIF3G EIF3H EIF3I EIF3K EIF3L EIF3M EIF4A2 EIF4A3 EIF4B EIF4E2 EIF4EBP1 EIF4G1 EIF4G2 EIF4H EIF5A ELAVL1 ELOB ELOF1 ELOVL5 EMC7 EMP2 ENDOD1 ENG ENO1 ENO2 ENO3 ENY2 EPAS1 EPCAM EPS8 ERAL1 ERCC1 ERG28 ERGIC3 ERH ERLEC1 ESD ESRRG ETFA ETFDH ETS2 EWSR1 EXOSC8 EXT2 EZR F2R FABP3 FABP5 FADS1 FADS2 FADS3 FAM110B FAM162A FAM32A FAM47E-STBD1 FANCI FAP FARSA FASN FASTK FAT1 FAU FBL FBLN1 FBLN2 FBN1 FBN2 FBXO3 FBXO32 FBXO7 FBXW5 FCGRT FDFT1 FDPS FEN1 FEZ1 FGF13 FGF7 FH FHL1 FHL2 FHOD3 FIBP FILIP1 FILIP1L FIP1L1 FIRRM FIS1 FITM1 FKBP10 FKBP1A FKBP3 FKBP4 FLNA FLOT1 FLOT2 FLRT2 FLRT3 FLYWCH2 FN1 FNDC3A FNDC3B FOS FOSB FOXH1 FREM1 FRMD3 FRZB FSCN1 FSD2 FSTL1 FTH1 FTL FUBP1 FUS FXYD5 FXYD6 FYN G3BP1 G3BP2 GABARAPL2 GADD45GIP1 GALNT1 GALNT2 GAMT GANAB GAPDH GAS6 GATA4 GATD3 GATM GBE1 GBF1 GBP4 GCSH GDE1 GDI1 GDI2 GEM GGCT GGH GGNBP2 GHITM GINM1 GINS2 GJA1 GJA3 GJA4 GLA GLB1 GLG1 GLIPR2 GLO1 GLRX3 GLUL GMNN GMPS GNAI2 GNAI3 GNAS GNG11 GNG12 GNG5 GNPAT GOLGA7 GOLM2 GORASP2 GOSR1 GOT1 GOT2 GPAA1 GPAM GPAT4 GPC3 GPC6 GPI GPKOW GPM6A GPM6B GPNMB GPRC5C GPX1 GPX3 GPX4 GREM2 GRHPR GRN GRSF1 GSN GSTK1 GSTM4 GSTO1 GSTP1 GSTT1 GTF2I GTF3C6 GUK1 GYG1 GYPC H1-0 H1-2 H2AC25 H2AC6 H2AX H2AZ1 H2AZ2 H2BC12 H2BC21 H3-3A H3-3B H3-5 H4C3 HACD1 HADH HADHA HADHB HAND1 HAPLN1 HAS2 HAT1 HAUS1 HBE1 HCFC1 HDAC1 HDAC2 HDAC3 HDAC8 HDDC2 HDHD5 HDLBP HEBP2 HECTD3 HELLS HEPACAM HERPUD1 HES1 HEY1 HEY2 HGF HGS HIF1A HIF1AN HIF3A HIGD1A HINT1 HIPK2 HIPK3 HK1 HLA-B HLA-C HLA-E HM13 HMBOX1 HMGA1 HMGA2 HMGB1 HMGB2 HMGB3 HMGCR HMGN1 HMGN2 HMGN3 HMMR HMOX2 HNRNPA1 HNRNPA2B1 HNRNPC HNRNPDL HNRNPF HNRNPH1 HNRNPH2 HNRNPH3 HNRNPK HNRNPM HNRNPR HNRNPU HOXB1 HOXB2 HP1BP3 HPCAL1 HPF1 HRC HSBP1 HSD17B10 HSD17B14 HSDL2 HSP90AB1 HSP90B1 HSPA1A HSPA5 HSPA8 HSPA9 HSPB1 HSPB3 HSPB7 HSPB8 HSPD1 HTATSF1 HTRA1 IAH1 IARS1 ID1 ID2 ID3 IDH1 IDH2 IDH3A IDH3B IDI1 IER2 IER3 IFIT1 IFITM3 IFT52 IGDCC3 IGF1 IGF2 IGF2R IGFBP3 IGFBP4 IGFBP5 IGFBP7 IL33 IL6 IL6ST ILF2 ILF3 IMMT IMPDH2 INA INHA INPPL1 INTS13 IP6K2 IPO5 IPO7 IPO9 ISCA2 ISCU ISL1 ISOC1 ISOC2 IST1 ISYNA1 ITFG1 ITGA1 ITGA11 ITGA5 ITGA8 ITGAV ITGB1 ITGB1BP2 ITGB3BP ITGB5 ITM2B ITM2C IVNS1ABP JAG1 JAK1 JPT1 JTB JUN JUNB JUP KARS1 KBTBD4 KCNIP2 KCNJ15 KCNJ3 KCNN2 KCTD12 KDELR1 KDELR2 KDM5A KDR KIAA0232 KIAA1191 KIDINS220 KIF11 KIF13A KIF20A KIF22 KIF23 KIF2C KIF5B KIFAP3 KLF10 KLF6 KLHDC2 KLHDC3 KLHDC8B KLHL24 KLHL31 KMT2A KMT2E KNSTRN KPNA2 KPNA6 KRR1 KRT18 KRT19 KRT8 LAMA1 LAMA2 LAMA4 LAMA5 LAMB1 LAMB2 LAMC1 LAMP1 LAMP2 LAMP5 LAMTOR1 LAMTOR2 LAMTOR4 LAPTM4A LAPTM4B LBH LBR LCP1 LDB2 LDB3 LDHA LDHB LDOC1 LEPROT LEPROTL1 LGALS1 LGALS3BP LGMN LGR4 LIG1 LIMCH1 LIMD2 LIN28A LIN28B LIX1 LMAN2 LMNA LNPEP LOXL2 LRP1 LRP10 LRPAP1 LRRC10 LRRC39 LRRC41 LRRC69 LRRTM1 LSAMP LSM2 LSM3 LSM4 LSM5 LSM7 LSMEM2 LTA4H LTAP1 LTBP1 LUM LXN LY6E LYPLA1 LYPLA2 MACF1 MACROH2A2 MAD2L1 MAD2L2 MAF1 MAGED1 MAGED2 MAML3 MANBA MANBAL MAP1B MAP1LC3A MAP1LC3B MAP2K3 MAP3K20 MAP4K4 MAP4K5 MAPK1IP1L MAPKAP1 MAPKAPK3 MAPKBP1 MAPRE2 MARCKS MARCKSL1 MASP1 MATN2 MATR3 MB MBNL1 MBOAT1 MBTPS1 MBTPS2 MCC MCL1 MCM2 MCM3 MCM4 MCM5 MCM6 MCM7 MCRIP2 MDH1 MDH2 MDK MDM4 MEA1 MECOM MED28 MEF2A MEIS1 MEST METTL9 MFAP2 MFAP4 MFGE8 MGAT4B MGP MGST1 MGST3 MIEN1 MITF MKI67 MLF1 MLF2 MLIP MMADHC MMP2 MMP9 MOAP1 MOCS2 MORF4L1 MORF4L2 MPC1 MPC2 MPPED2 MPST MPZL1 MRC2 MRFAP1 MRM3 MRPL11 MRPL13 MRPL14 MRPL15 MRPL17 MRPL20 MRPL21 MRPL22 MRPL23 MRPL28 MRPL3 MRPL34 MRPL40 MRPL41 MRPL51 MRPL52 MRPL55 MRPL57 MRPS15 MRPS16 MRPS21 MRPS26 MRPS34 MRPS6 MRPS7 MSC MSH2 MSH6 MSMO1 MT-ATP6 MT-ATP8 MT-CO1 MT-CO2 MT-CO3 MT-CYB MT-ND1 MT-ND2 MT-ND3 MT-ND4 MT-ND4L MT-ND5 MT-ND6 MT2A MTCH1 MTCH2 MTDH MTFR1L MTHFD1 MTPN MTSS1 MTUS1 MTUS2 MUL1 MXRA8 MYADM MYBPC3 MYDGF MYH10 MYH6 MYH7 MYH9 MYL12A MYL12B MYL3 MYL4 MYL6 MYL6B MYL7 MYL9 MYO18B MYO6 MYOCD MYOM1 MYOZ2 MYRF MZT1 NAA50 NACA NAE1 NAP1L1 NAP1L4 NARF NARS1 NASP NAV1 NAV2 NAXE NBR1 NCAM1 NCAPD2 NCAPD3 NCAPG NCBP1 NCBP2 NCCRP1 NCK1 NCKAP1 NCOA4 NCSTN NDC80 NDE1 NDRG2 NDST1 NDUFA1 NDUFA10 NDUFA11 NDUFA12 NDUFA2 NDUFA3 NDUFA5 NDUFA6 NDUFA7 NDUFA8 NDUFAB1 NDUFAF3 NDUFB1 NDUFB10 NDUFB11 NDUFB2 NDUFB4 NDUFB5 NDUFB6 NDUFB7 NDUFB8 NDUFB9 NDUFC1 NDUFS1 NDUFS2 NDUFS3 NDUFS4 NDUFS5 NDUFS6 NDUFS7 NDUFS8 NDUFV1 NEBL NEK3 NELFCD NELFE NELL1 NEXN NFE2L2 NFIB NFIC NFKBIA NFKBIZ NGDN NHERF1 NHP2 NICOL1 NID1 NID2 NINJ1 NIPSNAP1 NIPSNAP2 NKIRAS2 NKX2-5 NLN NME1 NME4 NNAT NNT NOAZFP NONO NOP10 NOP56 NOP58 NPC2 NPDC1 NPM1 NPNT NPPA NPPB NPR1 NPTN NR4A1 NR6A1 NRBP1 NREP NRP1 NRP2 NSFL1C NSMCE4A NT5C NT5C3B NTPCR NTRK2 NUBP2 NUCB1 NUCB2 NUCLEOLIN NUDC NUDCD2 NUDT16L1 NUDT4 NUF2 NUMB NUP93 NUPR1 NUSAP1 NUTF2 NXF1 OAT OAZ1 OAZ2 OCIAD2 ODAM ODC1 OLA1 OLFML3 ORC6 OS9 OST4 OSTC OTUB1 P3H1 P3H2 P3H4 P4HA1 P4HA2 P4HB PABPC1 PAFAH1B2 PAFAH1B3 PAICS PALLD PAM PAPOLA PAPSS1 PARK7 PARP1 PBX3 PCBD1 PCBP1 PCBP2 PCDH18 PCDH7 PCLAF PCNA PCOLCE PCSK5 PCYOX1 PDCD5 PDCD6 PDE4DIP PDGFRA PDGFRB PDHA1 PDHB PDIA3 PDIA4 PDIA6 PDK1 PDLIM1 PDLIM5 PDLIM7 PEA15 PEBP1 PEF1 PEG10 PELO PEPD PERP PFDN4 PFDN5 PFKL PFKM PFKP PFN1 PFN2 PGAM1 PGD PGK1 PGM1 PGM3 PGRMC1 PGS1 PHB1 PHB2 PHGDH PHIP PHLDA1 PHPT1 PI4KB PIGC PIGQ PIGT PIH1D1 PIMREG PIN1 PIN4 PISD PITPNB PJA2 PKM PKP2 PLA2G12A PLAAT3 PLAT PLCE1 PLCXD3 PLD3 PLEKHA3 PLEKHJ1 PLIN3 PLK1 PLK2 PLN PLOD1 PLPP3 PLPP7 PLS3 PLTP PLVAP PLXNA2 PLXNA4 PLXNB2 PMEL PMP22 PNISR PNKD PNN PNPLA8 PNRC1 PNRC2 PODXL POGLUT2 POLB POLD2 POLG POLR1D POLR2A POLR2C POLR2E POLR2F POLR2G POLR2H POLR2K POLR2L POMP PON2 POP7 POPDC2 POR POSTN PPA1 PPA2 PPARGC1A PPIA PPIB PPIC PPIF PPIH PPIL1 PPM1G PPM1K PPP1CA PPP1R12B PPP1R14C PPP1R15A PPP1R16A PPP1R1A PPP1R3A PPP1R3C PPP2R1A PPP2R5B PPP2R5D PPP3CA PPP4C PPT1 PRAF2 PRC1 PRCC PRCP PRDX1 PRDX2 PRDX3 PRDX4 PRDX5 PRDX6 PREB PRELID1 PRKACA PRKAG2 PRKAR1A PRKDC PRMT1 PRMT2 PRNP PROS1 PRRC2C PRRG3 PRSS23 PRSS35 PRTG PRXL2A PSAP PSAT1 PSD3 PSEN1 PSIP1 PSMA1 PSMA2 PSMA3 PSMA4 PSMA5 PSMA7 PSMB1 PSMB2 PSMB3 PSMB4 PSMB5 PSMB6 PSMB7 PSMC3 PSMC5 PSMD10 PSMD11 PSMD14 PSMD2 PSMD4 PSMD6 PSMD8 PSME1 PSME2 PSME3 PSMG3 PSRC1 PTBP1 PTGES3 PTGIS PTGS2 PTMA PTMS PTN PTP4A1 PTP4A2 PTP4A3 PTPA PTPN13 PTPRS PTTG1 PTTG1IP PTX3 PUF60 PWWP3B PXDN PYGB PYGM QKI QRICH1 QSOX1 RAB11A RAB11B RAB12 RAB13 RAB18 RAB1A RAB2A RAB31 RAB34 RAB7A RABAC1 RAC1 RACK1 RAD21 RAD23A RAE1 RAI14 RALY RAN RANBP1 RANBP3 RANBP3L RARS1 RASL11B RASSF4 RB1CC1 RBBP4 RBBP7 RBM17 RBM18 RBM24 RBM3 RBM39 RBM42 RBM45 RBM5 RBM8A RBMS1 RBMS3 RBMX RBP1 RBPJ RBPMS RBX1 RCAN1 RCAN2 RCN1 RCN2 RCN3 REEP3 REEP4 REEP5 REEP6 RELN REN RER1 RESF1 REX1BD RFC2 RFC4 RGL1 RGS16 RGS2 RGS3 RGS4 RGS5 RHBDD2 RHBDD3 RHEB RHNO1 RHOA RHOG RIC8B RNASEH2A RNF10 RNF114 RNF150 RNF181 RNF5 RNF7 RNH1 RNMT RNPS1 ROGDI ROMO1 RPA1 RPA2 RPA3 RPL10 RPL10A RPL11 RPL12 RPL13 RPL13A RPL14 RPL15 RPL18 RPL18A RPL19 RPL21 RPL22 RPL22L1 RPL23 RPL23A RPL24 RPL26 RPL27 RPL27A RPL28 RPL29 RPL3 RPL30 RPL31 RPL32 RPL34 RPL35 RPL35A RPL36 RPL36AL RPL37 RPL37A RPL38 RPL39 RPL4 RPL41 RPL5 RPL6 RPL7 RPL7A RPL8 RPL9 RPLP0 RPLP1 RPLP2 RPN1 RPN2 RPP25L RPP30 RPS11 RPS12 RPS13 RPS14 RPS15 RPS15A RPS16 RPS18 RPS19 RPS19BP1 RPS2 RPS20 RPS21 RPS23 RPS24 RPS25 RPS26 RPS27 RPS27A RPS27L RPS28 RPS29 RPS3 RPS3A RPS4X RPS4Y1 RPS5 RPS6 RPS7 RPS8 RPS9 RPSA RRAD RRAGA RRAGD RRBP1 RRM1 RRM2 RSL1D1 RSL24D1 RSPO3 RSRP1 RTF1 RTL8C RTN3 RTN4 RTRAF RUSC1 RUVBL1 RXRG RYR2 S100A10 S100A11 S100A16 S100A4 S100A6 SAE1 SAMM50 SAP18 SAR1A SAR1B SARAF SAT1 SC5D SCAND1 SCD SCP2 SCPEP1 SCYL2 SDC2 SDHA SDHB SDHC SEC11A SEC13 SEC24D SEC31A SEC61A1 SEC61B SEC61G SELENBP1 SELENOF SELENOH SELENOM SELENOS SELENOT SELENOW SEMA6A SEPHS2 SERBP1 SERF2 SERINC1 SERP1 SERPINB1 SERPINB6 SERPINB9 SERPINE1 SERPINE2 SERPINF1 SERPING1 SERPINH1 SET SF3A3 SF3B1 SF3B2 SF3B3 SF3B5 SF3B6 SFRP1 SFRP2 SFRP5 SFSWAP SGCA SGCB SGK1 SGSM3 SGTA SH3BGR SH3BGRL3 SHC1 SHISA2 SHISA3 SHISA5 SHMT2 SHOX SIGMAR1 SINHCAF SIPA1L2 SIRT2 SIVA1 SKA2 SKIL SKP2 SLBP SLC16A1 SLC16A3 SLC1A5 SLC20A2 SLC25A1 SLC25A11 SLC25A12 SLC25A3 SLC25A39 SLC25A4 SLC25A5 SLC25A6 SLC27A3 SLC27A6 SLC29A1 SLC2A1 SLC2A3 SLC38A2 SLC38A7 SLC39A1 SLC39A14 SLC3A2 SLC40A1 SLC44A2 SLC5A3 SLC7A3 SLC8A1 SLIRP SLIT2 SMARCA1 SMARCA4 SMARCB1 SMARCC1 SMARCC2 SMARCD1 SMARCE1 SMC2 SMC3 SMC4 SMDT1 SMIM26 SMOC2 SMPX SMS SMTNL2 SMYD1 SNAI1 SNAI2 SNAPIN SND1 SNRNP25 SNRNP40 SNRPA SNRPA1 SNRPB SNRPC SNRPD1 SNRPD2 SNRPD3 SNRPE SNRPF SNRPG SNTA1 SNU13 SNX1 SNX17 SNX2 SNX3 SOCS3 SOD1 SOD2 SOD3 SORBS2 SORD SOX11 SOX4 SP1 SPAG5 SPAG7 SPARC SPATS2L SPC25 SPCS1 SPIN1 SPIN4 SPINT2 SPP1 SPR SPRY4 SPTAN1 SPTBN1 SQLE SQSTM1 SREK1 SRI SRP14 SRP9 SRRM1 SRSF1 SRSF10 SRSF11 SRSF2 SRSF3 SRSF5 SRSF6 SRSF7 SRSF9 SS18 SSB SSBP1 SSR1 SSR2 SSR4 SSU72 ST13 ST3GAL1 ST6GALNAC3 ST6GALNAC4 STARD4 STAT3 STING1 STIP1 STK26 STMN1 STMP1 STOML2 STRA6 STRAP STT3A STT3B STX8 STXBP1 SUB1 SUCLG1 SUGCT SUMF2 SUMO1 SUMO2 SUMO3 SUPT16H SUPT20H SUPT5H SURF4 SVEP1 SVIL SWI5 SYAP1 SYNGR2 TAB2 TACC3 TAF9 TAFA4 TAGLN TAGLN2 TALDO1 TAOK3 TAPBP TARDBP TARS1 TAX1BP1 TBCA TBCB TCAP TCEA3 TCEAL4 TCEAL8 TCEAL9 TCERG1 TCF21 TCF4 TCOF1 TCP1 TECR TECRL TESC TEX264 TFPI TGFB1I1 TGFB2 TGFB3 TGFBI TGFBR3 TGM2 THBS1 THBS2 THOC6 THRB THY1 TIMM13 TIMM17A TIMM17B TIMM22 TIMM8B TIMMDC1 TIMP1 TIMP2 TIMP3 TIPE1 TK1 TKT TLN1 TM4SF1 TM9SF2 TMA7 TMBIM4 TMBIM6 TMED10 TMED2 TMED3 TMED9 TMEM106C TMEM109 TMEM141 TMEM147 TMEM14B TMEM14C TMEM160 TMEM176A TMEM176B TMEM184B TMEM219 TMEM223 TMEM230 TMEM237 TMEM245 TMEM258 TMEM38A TMEM43 TMEM50B TMEM59 TMEM67 TMEM88 TMEM97 TMEM98 TMOD1 TMSB10 TMSB15A TMSB15B TMSB4X TMX1 TMX4 TNC TNFAIP6 TNFAIP8 TNFRSF10B TNFRSF1A TNFRSF21 TNFSF13B TNNC1 TNNI1 TNNI3 TNNT2 TNRC6B TOB1 TOM1 TOMM20 TOMM22 TOMM7 TOP2A TOR1A TP53 TP53I11 TPI1 TPM1 TPM2 TPM3 TPM4 TPP1 TPR TPRKB TPT1 TPX2 TRA2A TRA2B TRAPPC12 TRAPPC2L TRDN TRH TRIB1 TRIM22 TRIM27 TRIM28 TRIM5 TRIM54 TRIM55 TRIM69 TRMO TRMT112 TRO TROAP TSC22D1 TSC22D3 TSEN15 TSPAN13 TSPAN18 TSPAN2 TSPAN3 TSPAN6 TSPO TSPYL4 TTC3 TTN TTPAL TTYH3 TUBA1A TUBA1B TUBA1C TUBB TUBB3 TUBB4B TUBB6 TUBE1 TUBG1 TUFM TUSC3 TXN TXNDC12 TXNDC17 TXNIP TYMS U2AF1 UACA UAP1 UBA1 UBA52 UBAP2L UBB UBC UBE2C UBE2D2 UBE2D3 UBE2E2 UBE2I UBE2L3 UBE2L6 UBE2N UBE2S UBE2T UBE2V2 UBL5 UBL7 UBLCP1 UBR3 UBR4 UBXN1 UBXN4 UCHL1 UCK1 UCKL1 UCP2 UFD1 UGDH UGP2 UNC45A UNC45B UNC5B UNC5C UQCC2 UQCR10 UQCR11 UQCRB UQCRC1 UQCRC2 UQCRFS1 UQCRH USF1 USP11 USP20 USP28 USP42 UTP18 UTP25 UXT VAT1 VBP1 VCAM1 VCAN VCL VCP VDAC1 VDAC2 VDAC3 VEZF1 VIM VLDLR VMP1 VPS25 VPS28 VPS29 VPS35 VPS72 VRK1 VTA1 WASF1 WASHC3 WBP2 WDR1 WDR18 WDR45 WDR54 WDR6 WFIKKN1 WLS WNK1 WNT2 WSB1 WTAP WWTR1 XBP1 XPNPEP1 XPO1 XPO4 XRCC5 XRCC6 YARS1 YBX1 YIF1A YIF1B YIPF3 YIPF5 YIPF6 YPEL5 YWHAB YWHAE YWHAQ YWHAZ ZC3H11A ZDHHC24 ZEB2 ZFP36 ZFP36L1 ZFP82 ZFR ZMYND8 ZNF207 ZNF266 ZNF462 ZNF706 ZNHIT3 ZSWIM8 ZWINT

Column: 41556_2022_899_MOESM15_ESM.xlsx-EXT_DATA_FIG_2B-Input_Data_Extended_Data_Figure_2b
Genes (679): A2M ACTC1 ACTN2 ACTR1A AEBP1 AGT AHSA1 AIFM1 AKR1B1 AKR1B10 AKR1B15 AKR1C1 AKR7A2 AMFR ANAPC11 ANAPC13 ANAPC16 ANAPC5 ANKRD12 ANXA1 AP1S2 AP2S1 APBB1 APMAP ARF4 ARID3A ARL2BP ARL3 ARL6IP5 ARPC5 ARRDC3 ASAH1 ASF1B ATF3 ATG10 ATP1B1 ATP1B3 ATP2B1 ATP5F1D ATP5F1E ATP5ME ATP5MF ATP6AP1 ATP6AP2 ATP6V0B ATP6V0D1 ATP6V0E1 ATP6V0E2 ATP6V1C2 ATXN3 AUP1 AXL B2M BAMBI BBLN BCLAF1 BEST1 BEX3 BGN BHLHE40 BMP5 BNIP3 BTG1 BTG2 BTN3A2 BUD23 C1R C1S C5orf15 C7 CACNA1D CALD1 CAMTA1 CAPZA2 CAV1 CBS CCDC124 CCDC80 CCL2 CCN1 CCN2 CCNA2 CD164 CD276 CD320 CD47 CD59 CD99 CDH1 CDH11 CDH13 CDK1 CDK2AP2 CDK6 CDKN1A CFAP20 CFAP36 CFB CHCHD2 CHI3L1 CHID1 CIAO2A CIAO2B CIB1 CKS1B CKS2 CLDN11 CLIC4 CLPTM1 CNOT6L CNOT9 CNPY2 CNTNAP2 COA3 COL12A1 COL14A1 COL15A1 COL1A1 COL1A2 COL3A1 COL4A1 COL4A2 COL6A3 COLEC11 COPS8 COX7B CPE CPXM1 CREG1 CREM CRHBP CRIP2 CRYAB CST3 CTNNA1 CTNNAL1 CTSB CTSL CUEDC2 CXCL12 CXCL2 CXCL8 CYB5B CYB5R3 CYCS CYP2S1 DAP DARS1 DAZAP2 DBI DBN1 DBNL DCN DCTN2 DCTN3 DCXR DDAH2 DDIT4 DDX39B DEGS1 DHRS7 DHX36 DIABLO DLK1 DLL3 DMAC1 DNAJA1 DNAJA2 DNAJB1 DNAJB11 DNAJB6 DNAJB9 DNAJC10 DNAJC7 DNAJC8 DNASE1 DOK4 DUSP1 DUSP6 DYNC2I2 DYNLRB1 ECE1 ECM1 EDNRA EEF1G EFEMP2 EGR1 EIF1B EIF4A1 EIF4EBP1 EIF5A ELOB ELOC ELOF1 ELOVL5 EMP3 ENAH ENG ENY2 EPAS1 ERG28 ERH ESF1 F11R FAAP20 FADS3 FAM234A FAM32A FAP FBN1 FCGRT FGF7 FH FHL1 FHL2 FILIP1 FILIP1L FIS1 FN1 FOS FRZB FSTL1 FTL FXYD6 GABARAPL2 GAL GANAB GATA4 GATD3 GATM GDE1 GDI1 GEM GET3 GGH GLB1 GLRX GNAI3 GNAS GNG12 GNG5 GOLGA7 GORASP2 GOT1 GPAA1 GPC3 GPM6A GPNMB GPRC5C GPX1 GTF2A2 GTF2I GUCY1A1 GUK1 H2AZ2 H2BC21 HACD1 HACD3 HADHB HAND1 HAPLN1 HDHD5 HEPACAM HEY1 HHLA1 HIF3A HIGD1A HIKESHI HLA-A HLA-B HLA-C HLA-E HMGB2 HNRNPL HOOK3 HSPA5 HSPB1 HSPB7 HTRA1 ID3 IDH2 IDH3G IER2 IFT22 IGF1 IGF2 IGFBP3 IGFBP4 IGFBP5 IGFBP7 IL6ST INSR INTS11 ISOC1 ISYNA1 ITGA1 ITM2B JARID2 JPT1 JTB JUN JUNB JUP KCNJ15 KCNJ3 KCTD12 KDELR1 KDELR2 KIAA1328 KIN KLF6 KLHDC8B KLLN KNOP1 KPNA2 KPNA6 KPNB1 L1TD1 LAMA4 LAMC1 LAMP1 LAMTOR1 LAMTOR2 LAMTOR3 LARP7 LDOC1 LEPROTL1 LIMD2 LIN28A LIX1 LMNA LRPAP1 LRRC69 LRRC75A LRRK1 LSM2 LSM7 LTBP1 LUM LY6E MAD2L1 MAF1 MAP1B MAP1LC3A MAP1LC3B MAP3K20 MARCHF5 MARCHF6 MARCHF7 MASP1 MBOAT1 MCC MDK MEST METTL26 METTL9 MFAP2 MFAP4 MGP MGST3 MIF MIPOL1 MLLT11 MMACHC MMP2 MRPL34 MRPL41 MRPL57 MRPS26 MRPS6 MT-ATP6 MT-ATP8 MT-CO1 MT-CO2 MT-CO3 MT-CYB MT-ND1 MT-ND2 MT-ND3 MT-ND4 MT-ND4L MT-ND5 MT-ND6 MT2A MYBPC3 MYDGF MYH6 MYL3 MYL4 MYL7 MYRF NAA50 NACA NAE1 NAP1L1 NAP1L4 NAPA NARF NARS1 NASP NAV1 NAXE NCALD NCAM1 NCBP2AS2 NDRG2 NDUFA13 NDUFA5 NDUFA8 NDUFB5 NDUFB6 NDUFB9 NDUFS6 NEBL NECTIN2 NEGR1 NELFCD NFIC NFKBIA NHERF1 NICOL1 NID1 NID2 NIPSNAP1 NIPSNAP2 NKX2-5 NOL7 NOSIP NR4A1 NR4A2 NR6A1 NRDC NRP1 NT5C3B NTRK2 NXF1 ODC1 OST4 P3H1 P3H4 P4HA2 PAFAH1B3 PALLD PCDH10 PCLAF PCNP PCOLCE PDCD5 PDCD6 PDGFRB PDLIM7 PEF1 PEG10 PEPD PGRMC1 PHC1 PHPT1 PIGT PIMREG PIN1 PKIG PKP2 PLAT PLCE1 PLD3 PLEKHA3 PLK1 PLK2 PLN PLOD1 PLPP3 PLTP PLXNA2 POLR2F POLR2K POLR2L PON2 POSTN POU5F1 PPIC PPP1R15A PPP2R5D PPP4C PQBP1 PRAF2 PRNP PRRG3 PRSS23 PRSS8 PSAP PSMA6 PSMC1 PSMC4 PSMD6 PSME2 PTP4A1 PTPA PTX3 PUDP QDPR RAB11B RAB12 RAB18 RAB2A RAB3B RABAC1 RACK1 RALY RASGEF1B RBM4 RELN RGS2 RGS3 RGS4 RGS5 RHBDD2 RHEB RHOC RNASEH2A RNASEH2C RNF213 RNH1 RORA RPL17 RPL36A RPS10 RPS17 RPS26 RPS27L RPS4Y1 RRAGA RRM2 RSRP1 RTL8A RTL8B RTL8C S100A10 SALL4 SARAF SC5D SCGB3A2 SCOC SCP2 SCPEP1 SDHA SDHB SEC11A SEC13 SELENOF SELENOH SELENOK SELENOM SELENOS SELENOT SELENOW SEPTIN11 SEPTIN7 SERINC1 SERP1 SERPINE2 SERPINF1 SERPING1 SF3B4 SF3B6 SFRP2 SFRP5 SH3BGRL SH3D19 SH3GLB1 SHOX SIRT2 SIVA1 SKA2 SLBP SLC25A4 SLC25A6 SLC30A3 SLITRK4 SNAI2 SNAPIN SNRPC SNRPN SNU13 SNX17 SNX22 SNX3 SOD2 SORD SPARC SPC25 SPCS1 SRPRA SRSF6 STAG2 STAT3 STK26 SVEP1 SYNGR2 TAF1D TAF9 TAOK1 TCEAL9 TECR TECRL TFG TGFB2 TGFBI TGFBR3 THBS1 THRB TIMM17A TIMM17B TIMP1 TIMP2 TM9SF2 TMCO1 TMED3 TMED9 TMEM106C TMEM141 TMEM230 TMEM263 TMEM59 TMEM98 TNFAIP6 TNFSF13B TNNI1 TNNT1 TNNT2 TOMM22 TOMM5 TOR1A TPGS2 TPM1 TPX2 TRIM41 TRIM71 TROAP TSC22D1 TSPAN31 TSPO TTC28 TTN TUBA1A TUBB2A TUBB2B TUSC3 TXN2 TXNIP U2AF1 UBC UBE2C UBE2D2 UBE2E3 UBE2L6 UBE2T UBE2V1 UBL7 UCHL1 UFD1 UNC5B UQCR11 UQCRFS1 UQCRQ VDAC3 VKORC1 VMP1 VPS28 WASF1 WDR18 WWP1 YIF1A YIPF3 YTHDC1 ZFP36 ZFP36L1 ZIC3 ZNF426 ZNHIT1

Column: 41556_2022_899_MOESM15_ESM.xlsx-EXT_DATA_FIG_2C-Input_Data_Extended_Data_Figure_2c
Genes (36): AIFM1 ATP6V1C1 CACNA1C CSRP3 CYB5R3 CYC1 CYCS ECH1 ECI1 GPI IDH2 IDH3A KCNQ1 MDH1 MDH2 MYL3 NEDD4L NPPA PCK2 PLN RANGRF SDHA SLC25A4 SLC8A1 SLC9A1 SNTA1 TIMM9 TMEM38A TMEM38B TNNC1 TNNT2 TPM1 TTN UQCRC1 VDAC1 VDAC3

Column: 41556_2022_899_MOESM18_ESM.xlsx-EXT_DATA_FIG_5A-Input_Data_Extended_Data_Figure_5a
Genes (84): ACTA1 ADAMTS6 AHNAK AKR1B10 ATP5MC2 BEX3 BGN CCL2 CCNB1 CHI3L1 CKS1B CKS2 CLU COL1A2 COL3A1 COL6A3 COXFA4 CTDSP1 CTSV CXCL12 CXCL8 DALRD3 DCN DNAJB1 DUSP1 EMP2 ENO1 FN1 FOS G6PC3 GAPDH GPT2 GSTP1 H2AZ1 H4C3 HES1 HMGA1 HMGB2 HMGN2 HSPA1A ID1 IGFBP3 IGFBP4 IGFBP5 IGFBP7 JUNB KRT19 LAMA5 LDHA LUM MMP2 MT-CYB MYH6 NAV2 NFKBIA PCSK5 PHGDH PLAT PLN PPIA PTTG1 REN RGS4 RGS5 SERINC1 SHISA3 SLC2A3 SOD2 SPARC SPP1 STMN1 STRA6 STX8 TGFBI TIMP1 TMSB10 TOP2A TPI1 TUBB TUBB4B UBE2C VPS35 XPNPEP1 ZFP36
